Paper: PMC6079356
Source: Rummagene, which extracts columns of genes from supplementary tables. Genes are given as human symbols even where the study used another organism, and not in the table's order.

Column: OMCL2018-9395804.nxml--Unnamed_0
Caption: were designed in intron/exon boundaries to ensure that products did not include genomic DNA (**Table 1**)  Nucleotide sequences, annealing temperature, and product size of the primers utilized in real-time RT-PCR experimentsSIRT1Rev. 5′NRF2FOXO3HO-1NQO1GAPDH
Genes (5): FOXO3, GAPDH, HMOX1, NQO1, SIRT1
